Paper: PMC12558612 (part 1 of 2)
Gene lists read by software from the paper's tables and supplementary files (Rummagene). Names were converted to human gene symbols, whatever the organism studied; row order is not kept.

Column: pgen.1011848.s001.docx-0-Protein
Genes (33): BTLA, CCR7, CD14, CD19, CD24, CD244, CD27, CD274, CD28, CD33, CD38, CD4, CD69, CD80, CD8A, CEACAM8, CTLA4, FUT4, GPRC5D, HAVCR2, ICOS, IL3RA, IL7R, LAG3, NCAM1, PDCD1, PTPRC, SDC1, TIGIT, TNFRSF14, TNFRSF17, TNFRSF18, TNFRSF9

Column: pgen.1011848.s001.docx-0-Gene
Genes (43): BTLA, CCR7, CD14, CD19, CD24, CD244, CD27, CD274, CD28, CD33, CD38, CD3D, CD3E, CD4, CD69, CD80, CD8A, CD8B, CEACAM8, CTLA4, FCGR3A, FUT4, GPRC5D, HAVCR2, HLA-DRA, HLA-DRB1, ICOS, IL2RA, IL3RA, IL7R, ITGAM, ITGAX, LAG3, MS4A1, NCAM1, PDCD1, PTPRC, SDC1, TIGIT, TNFRSF14, TNFRSF17, TNFRSF18, TNFRSF9

Column: pgen.1011848.s001.docx-2-Specificity
Genes (36): B3GAT1, CD14, CD160, CD19, CD244, CD27, CD274, CD28, CD34, CD38, CD4, CD69, CD8A, CEACAM8, CTLA4, CX3CR1, CXCR4, CXCR5, ENTPD1, FUT4, GPRC5D, HAVCR2, ICOS, IL7R, KLRB1, KLRK1, LAG3, NCAM1, PDCD1, PTPRC, SDC1, SLAMF7, TNFRSF14, TNFRSF17, TNFRSF18, TNFRSF9

Column: pgen.1011848.s019.xlsx-Plasma_Cells_-_Immune_Pop-ligand; pgen.1011848.s019.xlsx-Plasma_Cells_-_Immune_Pop-ligand_ENSG_ID
Genes (11): ADM, BMP6, CD320, CNTN1, FAM3C, HGF, IL15, MIF, NAMPT, RELN, WNT5A

Column: pgen.1011848.s019.xlsx-Plasma_Cells_-_Immune_Pop-receptor; pgen.1011848.s019.xlsx-Plasma_Cells_-_Immune_Pop-receptor_ENSG_ID
Genes (21): BMPR1B, CD44, CD74, CLEC2D, CXCR4, FFAR2, FZD6, IL2RB, IL2RG, ITGA5, ITGB1, JAML, KIR2DL3, LAMP1, LRPAP1, PDCD1, PTPRZ1, RAMP1, ROR2, SDC1, TMEM167A

Column: pgen.1011848.s020.xlsx-Immune_Pop_-_Plasma_Cells-ligand; pgen.1011848.s020.xlsx-Immune_Pop_-_Plasma_Cells-ligand_ENSG_ID
Genes (18): ADAM9, BMP6, CALR, CCL5, CD320, CD6, CLEC11A, CNTN1, HGF, HMGB1, LRPAP1, NCAM1, SERPINA1, SERPING1, THBS1, TNFSF13, TNFSF13B, WNT5A

Column: pgen.1011848.s020.xlsx-Immune_Pop_-_Plasma_Cells-receptor; pgen.1011848.s020.xlsx-Immune_Pop_-_Plasma_Cells-receptor_ENSG_ID
Genes (15): BMPR1B, CD320, CNTN1, DAG1, F12, FZD6, ITGA6, ITGAV, KIT, NCAM1, PTPRZ1, ROR2, SDC1, TMEM167A, TNFRSF17

Column: pgen.1011848.s021.xlsx-GELevel1_markers-Gene_Protein_Symbol; pgen.1011848.s021.xlsx-GELevel1_markers-ENSG_ID
Genes (13): CD14, CD34, CD3E, CD74, FCGR3A, GP1BB, HBB, IL3RA, IRF8, MS4A1, PLD4, SDC1, TCF4

Column: pgen.1011848.s021.xlsx-GELevel2_markers_T_NK-Gene_Protein_Symbol; pgen.1011848.s021.xlsx-GELevel2_markers_T_NK-ENSG_ID
Genes (5): CCL5, CCR7, GNLY, GZMB, NKG7

Column: pgen.1011848.s021.xlsx-GELevel2_markers_HSPCs_Erythroc-Gene_Protein_Symbol; pgen.1011848.s021.xlsx-GELevel2_markers_HSPCs_Erythroc-ENSG_ID
Genes (6): CD34, HBA1, HBA2, HBM, PTMA, TFRC

Column: pgen.1011848.s022.xlsx-MM_vs_Premalignant-gene
Genes (1938): A1BG, A4GALT, AARSD1, AASDHPPT, ABCA1, ABCB9, ABCD1, ABHD14A, ABHD14B, ABHD15, ACACA, ACADVL, ACAT1, ACP5, ACSL1, ACSM3, ACVR1, ACVR1B, ACY1, ACYP1, ADAM10, ADAM15, ADAM17, ADAM23, ADAM8, ADAM9, ADAP2, ADAT1, ADD3, ADGRE5, ADGRG5, ADIPOR2, ADISSP, ADM, ADM2, ADORA2A, ADPRS, ADRB2, AEBP1, AEN, AFMID, AGO2, AGPAT2, AGPAT3, AGTRAP, AHCY, AHCYL1, AHI1, AHNAK, AIM2, AIMP2, AKAP12, AKIRIN2, AKNA, AKR1C3, ALCAM, ALDH2, ALDH3A2, ALDOC, ALG3, ALOX5, ALOX5AP, ALYREF, AMFR, ANG, ANKRD44, ANKRD49, ANTXR2, ANXA1, ANXA11, ANXA2, ANXA5, ANXA6, AOAH, AP1G2, AP1S2, APBB1IP, APOBEC3A, APOBEC3F, APOM, APP, AR, AREG, ARF1, ARF3, ARFGAP3, ARHGAP11A, ARHGAP24, ARHGAP6, ARID3A, ARID5A, ARID5B, ARL14EP, ARL16, ARL3, ARL4A, ARL4C, ARL6IP1, ARMC2, ARMC6, ARMH1, ARRDC3, ARSA, ARSK, ASCL2, ASF1B, ASIP, ATG4D, ATP10B, ATP13A3, ATP1B3, ATP2B4, ATP5F1D, ATP6V1D, ATR, ATRN, ATXN3, ATXN7, AUTS2, AVEN, AVPI1, AXL, AZGP1, B3GALT4, B3GNT7, B4GALT1, BAK1, BATF, BCAP29, BCAR3, BCAT2, BCKDK, BCL10, BCL11A, BCL2, BCL2A1, BCL7A, BCL7C, BDH1, BET1L, BEX2, BEX4, BEX5, BHLHE40, BIK, BLK, BLNK, BLVRA, BMP3, BMP6, BMP8B, BMPR1B, BMPR2, BOLA2B, BOP1, BORCS5, BORCS6, BRD3OS, BRI3BP, BST2, BTBD3, BTF3, BTLA, BTN3A1, BTN3A2, BZW2, C12orf75, C15orf40, C16orf54, C1QA, C1QBP, C1orf162, C1orf21, C2, C20orf96, C2orf76, C3, C3AR1, C5AR1, C5AR2, C5orf15, C5orf63, C9orf85, CA1, CADM1, CALCRL, CALHM2, CALHM6, CALR, CAMK1, CAMSAP2, CAPG, CAPN2, CARD16, CARNMT1, CASP8, CAV1, CBX1, CBX7, CCAR2, CCDC106, CCDC14, CCDC22, CCDC34, CCDC6, CCDC85B, CCDC86, CCDC88A, CCDC93, CCL28, CCL3, CCL4, CCL5, CCN2, CCNB1IP1, CCNH, CCR1, CCR10, CCR4, CCR5, CCR8, CCRL2, CCSAP, CCSER1, CCT2, CCT3, CCT5, CCT6A, CD151, CD163, CD163L1, CD180, CD19, CD1C, CD1D, CD2, CD200, CD200R1, CD22, CD226, CD244, CD247, CD27, CD28, CD320, CD36, CD38, CD3E, CD4, CD40, CD40LG, CD44, CD46, CD47, CD48, CD52, CD53, CD58, CD6, CD63, CD68, CD7, CD70, CD72, CD74, CD79A, CD79B, CD81, CD82, CD86, CD8A, CD9, CD96, CD99, CDC25B, CDC34, CDC42EP3, CDCA2, CDHR3, CDK1, CDK16, CDK4, CDK6, CDKN1A, CDKN1B, CDKN2A, CDKN2AIP, CDYL, CEACAM1, CEACAM21, CEBPB, CEMIP2, CENPH, CENPK, CENPL, CENPM, CENPN, CENPP, CENPT, CENPU, CENPW, CEP170, CFAP20, CFAP68, CFAP73, CFDP1, CFH, CGRRF1, CHAC2, CHAF1A, CHCHD3, CHID1, CHKA, CHMP4B, CHMP5, CHMP7, CHN2, CHORDC1, CHPT1, CHRFAM7A, CHST13, CHSY3, CHTOP, CIMAP1B, CISD1, CISD3, CISH, CKAP2, CKAP2L, CKAP4, CKS1B, CKS2, CLASP2, CLCF1, CLCN3, CLDN3, CLEC11A, CLEC2B, CLEC2D, CLECL1, CLIC3, CLIC4, CLMB, CLPTM1L, CLPX, CLTC, CMPK2, CMSS1, CNN3, CNOT1, CNOT6L, CNPPD1, CNTN1, CNTN5, CNTNAP2, COA1, COA4, COA6, COBLL1, COG6, COL19A1, COL4A4, COL4A5, COL4A6, COL6A3, COL9A2, COL9A3, COLQ, COP1, COPA, COPG2, COPS8, CORO1B, CORO7, COTL1, COX10, COX5A, COX7C, CPNE8, CPOX, CPT1A, CR1, CR2, CRB3, CREB1, CREB3, CREM, CRIP1, CRIP3, CRKL, CRLF3, CROT, CRTAM, CRYBG1, CRYZ, CSE1L, CSGALNACT1, CSNK1E, CSNK1G3, CSRNP1, CST6, CSTF3, CTCF, CTDSP2, CTLA4, CTNNB1, CTNND1, CTNS, CTPS1, CTSF, CTSH, CTSL, CTSO, CTSW, CUTC, CWC15, CX3CR1, CXCL16, CXCR2, CXCR3, CXCR4, CXCR6, CYB561A3, CYBB, CYP51A1, CYRIB, CYTH1, DAG1, DBF4, DBI, DBN1, DBNDD1, DBNDD2, DCAF12, DCAF8, DCK, DDA1, DDAH2, DDB2, DDIT4, DDX10, DDX31, DDX3Y, DDX49, DDX60, DDX60L, DEF6, DENND2B, DENND2C, DENND3, DENND4C, DERL3, DGKA, DHFR, DHRSX, DHX33, DHX37, DHX40, DHX58, DIAPH1, DIP2A, DKK1, DLG1, DMAC1, DMAC2, DMAP1, DMXL1, DNAJB2, DNAJC3, DNASE1L1, DNLZ, DNMT3A, DNPH1, DOCK11, DORIP1, DPCD, DPH2, DPH5, DPH6, DPH7, DPP4, DPY19L1, DRAM1, DRC9, DTNBP1, DTX1, DUS1L, DUS3L, DUSP1, DUSP18, DUSP2, DUSP4, DUSP5, DUT, DYNC1I2, DYNC2I2, DYSF, DZIP3, EBPL, ECI1, EDEM3, EEA1, EEF1AKMT4, EEF1E1, EFNB1, EGR1, EHD1, EI24, EIF2AK2, EIF2AK3, EIF3B, EIF4A1, EIF4A3, EIF4EBP2, EIF4EBP3, EIF4G3, EIPR1, ELL2, ELL3, ELOVL7, ELP1, ELP3, EMC8, EML4, EMP1, EMP3, ENC1, ENDOG, ENG, ENTPD1, ENTR1, EOMES, EPB41L3, EPHB1, EPHB6, EPOR, EPS15L1, EPSTI1, ERAP1, ERAP2, ERBB2, ERC1, ERCC3, ERCC5, ERCC6L2, EREG, ERG28, ERO1B, ESCO2, ESRRA, ESRRG, ESYT2, ETF1, ETFA, ETV6, EXOC1, EXOSC5, EXTL2, EZR, F11R, F12, F13A1, F5, FAAH, FAAH2, FABP5, FAH, FAHD1, FAM111A, FAM114A1, FAM133A, FAM13A, FAM13B, FAM174A, FAM177A1, FAM185A, FAM199X, FAM216A, FAM234A, FAM3C, FAM43A, FANCA, FANCG, FARP2, FAS, FASLG, FASTKD1, FASTKD4, FBLN2, FBLN5, FBXO22, FBXO31, FBXO38, FBXW11, FCER1A, FCER2, FCGR2A, FCGR2B, FCGR3A, FCGRT, FCHSD1, FCMR, FCRL1, FCRL2, FCRL3, FDXR, FEN1, FER, FFAR2, FGD2, FGD4, FGF14, FHIT, FIBP, FKBP2, FKBP5, FLNA, FLT3, FLT3LG, FNBP1, FNIP1, FOLR3, FOS, FOSB, FOXO1, FPR1, FPR2, FRA10AC1, FRY, FSCN1, FURIN, FZD1, FZD3, FZD6, G6PC3, GABARAPL1, GABBR1, GADD45A, GADD45B, GALNT1, GALNT3, GAPDH, GAR1, GART, GAS6, GAS7, GATC, GCSAM, GCSH, GDE1, GEMIN6, GFI1, GGA2, GGH, GIMAP1, GIMAP4, GIMAP7, GK, GLCCI1, GLRX, GLT1D1, GLUL, GMNN, GMPPB, GMPR, GNA13, GNA15, GNG2, GNLY, GOLGA8A, GON4L, GPATCH11, GPATCH4, GPCPD1, GPI, GPR132, GPR183, GRAMD4, GRHPR, GRN, GSAP, GSR, GSS, GSTA4, GSTM1, GSTP1, GTSF1, GXYLT1, GYS1, GZMB, H1-10, H1-2, H1-4, H2AC11, H2AC14, H2AC16, H2AC6, H2AC8, H2BC11, H2BC12, H2BC5, H3C3, H4C16, H4C6, H4C8, HAAO, HACD2, HACD4, HADH, HAGHL, HAUS6, HAVCR2, HBB, HBEGF, HCST, HDAC1, HDAC7, HDAC8, HDAC9, HDGF, HDHD5, HEATR3, HEBP1, HELLS, HELZ, HELZ2, HERC5, HERC6, HERPUD1, HEXA, HEXD, HEXIM2, HEY2, HGF, HIF1A, HIPK2, HIVEP1, HLA-B, HLA-DMA, HLA-DPA1, HLA-DPB1, HLA-DQA1, HLA-DQA2, HLA-DQB1, HLA-DRA, HLA-DRB1, HLA-DRB5, HLA-F, HMGA1, HMGB1, HMGB2, HMGB3, HNRNPLL, HOMER1, HOMER2, HOOK1, HOPX, HP, HPRT1, HSBP1L1, HSF4, HSH2D, HSP90B1, HSPA1A, HSPA4L, HSPD1, HYAL2, HYI, IARS1, ICAM1, ICAM2, ICAM3, ICAM4, ICE2, ID1, IDI1, IDNK, IDS, IER2, IFI16, IFI27, IFI30, IFI35, IFI44, IFI44L, IFI6, IFIH1, IFIT1, IFIT2, IFIT3, IFIT5, IFITM1, IFITM2, IFITM3, IFRD1, IFRD2, IGF1, IGF2, IGF2R, IGSF6, IL10RA, IL12A, IL12RB1, IL12RB2, IL15, IL15RA, IL16, IL18, IL18R1, IL18RAP, IL1B, IL1R2, IL1RN, IL23R, IL2RA, IL2RB, IL2RG, IL6R, IL6ST, IL7, IL7R, IMPDH2, INF2, ING3, INO80B, INPP4A, INSIG1, INSR, INTS13, INTS9, INVS, IP6K2, IPCEF1, IPO7, IRAG2, IRF1, IRF2BP2, IRF3, IRF4, IRF7, IRF8, IRS1, IRS2, ISG15, ISG20, ISG20L2, ISL2, ITGA4, ITGA5, ITGA6, ITGAE, ITGAL, ITGAM, ITGAV, ITGAX, ITGB1, ITGB2, ITM2B, ITPRIP, JAKMIP2, JAML, JARID2, JAZF1, JCHAIN, JMJD6, JMY, JOSD1, JPT1, JUN, JUND, JUP, KANSL2, KAT2A, KATNA1, KBTBD2, KCNA3, KCNK9, KCNQ5, KCTD10, KCTD5, KDELR3, KDM5D, KDM6A, KDM6B, KGD4, KHDC1, KHDC4, KHNYN, KIAA0513, KIAA1217, KIF20B, KIF21B, KIF2C, KIR2DL3, KIR2DL4, KIR3DL1, KIT, KLF2, KLF3, KLF4, KLF6, KLF9, KLHDC7B, KLHL9, KLRC3, KLRF1, KLRG1, KMT2D, KNSTRN, KPNA6, KREMEN2, KRT10, KRT18, KRT5, KRT86, KRTCAP2, LACTB2, LAG3, LAIR1, LAMP1, LAP3, LAT2, LCLAT1, LCP1, LDB2, LDHB, LDLRAD4, LEF1, LEPROTL1, LGALS1, LGALS2, LGALS3, LGALS3BP, LGALS9, LGMN, LGR6, LHPP, LILRB1, LIMD2, LIME1, LITAF, LLGL2, LMBRD1, LMNA, LMO4, LPAR2, LPAR6, LPCAT4, LRP1, LRPAP1, LRRC25, LRRC8C, LRRCC1, LSM4, LSM7, LTA, LTB, LTBR, LTC4S, LTK, LY6E, LY86, LYAR, LYN, LYPD2, LYPD3, LYPD6B, LYRM4, LYRM7, LYSMD2, MACIR, MACROD2, MACROH2A1, MAD2L1, MAEA, MAF, MAFB, MAFF, MAGEC1, MAGED2, MAML2, MAN1A1, MAN2B2, MAP3K8, MAP4K4, MAP7, MAPDA, MAPKAPK2, MARCHF1, MARCKS, MARCKSL1, MARCO, MARF1, MARK3, MAST3, MBD3, MBNL2, MBP, MBTPS2, MC4R, MCAT, MCCC2, MCL1, MCM2, MCM3, MCM6, MCM7, MCOLN1, MCRIP2, MCUB, MDFIC, MDK, MDM2, MDN1, ME2, MED13L, MED7, MEI1, MEIS2, MELK, MEMO1, MERTK, METAP1D, METRNL, METTL21A, METTL8, MFSD2A, MGRN1, MGST1, MGST3, MICOS13, MIF, MIMS1, MIMS2, MINDY1, MINDY3, MINK1, MIX23, MKKS, MKX, MLLT3, MNAT1, MNMIP1, MOAP1, MON1A, MORC1, MPHOSPH8, MPIG6B, MPLKIP, MRC1, MRE11, MRFAP1L1, MRM2, MRPL11, MRPL12, MRPL15, MRPL2, MRPL4, MRPL41, MRPL47, MRPL53, MRPS12, MRPS17, MRPS2, MRPS23, MRPS25, MRPS27, MRRF, MRTO4, MS4A4A, MSANTD4, MSH3, MSH5, MSN, MSR1, MT1E, MT1F, MT1X, MT2A, MTF2, MTFMT, MTFP1, MTG2, MTHFD1, MTHFD1L, MTHFD2L, MTRFR, MTRR, MTSS1, MX1, MX2, MXD1, MYADM, MYC, MYEF2, MYEOV, MYL2, MYL9, MYLIP, MYO1G, MYO6, MYO9A, MYOF, MYOM2, MZB1, N4BP1, N4BP2, NAA50, NAAA, NABP1, NACC2, NAGK, NAMPT, NAPSA, NBPF1, NCAM1, NCAPD2, NCBP2AS2, NCF1, NCF4, NCSTN, NDC80, NDRG1, NDUFAF1, NDUFAF4, NDUFAF8, NDUFB6, NDUFS4, NDUFS6, NECTIN1, NEK3, NEK6, NELFB, NET1, NEU3, NEXN, NFATC2, NFKB2, NFKBIA, NFKBIB, NFKBID, NHLRC3, NHP2, NID1, NIFK, NINJ1, NIP7, NIPSNAP3A, NKAPD1, NLE1, NLRP3, NMB, NME1, NME4, NOB1, NOG, NOL4, NOL8, NOP16, NOP2, NOPCHAP1, NOTCH1, NOTCH2, NOTCH4, NOXA1, NPAT, NPC2, NPM1, NPM3, NPRL2, NPTN, NR4A1, NR4A2, NR4A3, NRG1, NRG2, NRIP1, NRP1, NRROS, NSA2, NSMAF, NSMCE1, NT5DC1, NTAN1, NUCB2, NUDT1, NUDT3, NUGGC, NUP43, NXPH4, OAF, OAS1, OAS2, OAS3, OASL, OGT, OIP5, OLA1, OLIG1, OPRL1, ORAI3, OSBPL5, OSER1, OSM, OXSR1, P2RX1, P2RX5, P2RY14, P2RY6, P3H3, P4HA2, PACS1, PACSIN2, PAGE1, PAICS, PAIP2B, PAK1IP1, PALD1, PALM2AKAP2, PARM1, PARP14, PARP15, PARP9, PARVG, PAXBP1, PDAP1, PDCD1, PDCD11, PDCD7, PDE4A, PDE4B, PDE4D, PDE7A, PDE8A, PDGFD, PDGFRB, PDXDC1, PECAM1, PELI1, PER1, PEX2, PFDN4, PFKFB3, PFKM, PGAP2, PGLYRP2, PGP, PHB1, PHF10, PHF11, PHF21A, PHF6, PHGDH, PHLDA1, PHLDA2, PIDD1, PIEZO1, PIF1, PIGBOS1, PIK3AP1, PIK3R1, PILRA, PILRB, PIM1, PIM3, PINK1, PIP4K2A, PIP4P1, PIP5KL1, PITX1, PJA1, PKM, PKP2, PLA2G2D, PLAAT4, PLAC8, PLAUR, PLCL2, PLD2, PLD6, PLEK, PLEKHA1, PLEKHF2, PLEKHO1, PLEKHO2, PLGRKT, PLIN2, PLP2, PLPPR2, PLSCR1, PLTP, PLXNB2, PLXNC1, PLXND1, PMAIP1, PNOC, PNPT1, PODXL2, POFUT4, POGLUT1, POLD2, POLG2, POLR1E, POLR1F, POLR1G, POLR2H, POLR3C, POLR3K, POMC, PPA1, PPAN, PPAT, PPIA, PPIC, PPIF, PPP1R14A, PPP1R14B, PPP1R15A, PPP2R5E, PPP3R1, PPP6R3, PPT2, PRDM1, PRDM2, PRKAA1, PRKACA, PRKACB, PRKAR1B, PRKCB, PRKX, PRMT3, PROC, PROK2, PRR7, PRRG3, PRSS16, PRSS57, PRUNE1, PSAP, PSEN1, PSMB7, PSMD12, PSME2, PSMG4, PTCH1, PTDSS1, PTDSS2, PTGDR, PTGDR2, PTGER4, PTGES, PTGS2, PTMS, PTPN1, PTPN12, PTPN18, PTPN22, PTPN7, PTPRC, PTPRCAP, PTPRK, PTPRM, PTPRS, PTPRZ1, PTRH1, PTTG1, PVRIG, PXK, PYGB, RAB11FIP1, RAB11FIP2, RAB37, RAB4B, RABGAP1L, RALGAPA1, RAMP1, RAN, RAP1A, RAPGEF3, RASA4, RASD1, RASGRP1, RASGRP3, RASSF4, RB1, RBBP8, RBFA, RBM26, RBM38, RBM47, RBP1, RC3H1, RCBTB2, RCC1, RCCD1, RCL1, RCN2, RCN3, RECK, RELB, RELL1, RELN, RETN, REV3L, REXO2, RFK, RFT1, RFX5, RGCC, RGS1, RGS2, RGS3, RHOB, RHOC, RHOF, RHOG, RICTOR, RIPK2, RIPOR1, RNASE4, RNASE6, RNASEH2B, RNF125, RNF130, RNF144B, RNF168, RNF187, RNF220, ROR1, ROR2, RPF2, RPH3A, RPL18A, RPL23, RPL24, RPL27, RPL27A, RPL28, RPL29, RPL35, RPL36, RPL36A, RPL37, RPL4, RPL7A, RPLP0, RPP25L, RPRD1A, RPS10, RPS16, RPS17, RPS18, RPS19, RPS19BP1, RPS5, RPS6, RPS6KA1, RPSA, RPUSD2, RRAGD, RRP1, RRP1B, RRP9, RRS1, RSAD2, RTN4, RUFY3, RUNX3, RUSC1, RUVBL1, RWDD4, S100A8, S100Z, SAC3D1, SAMD1, SAMD3, SAMD9L, SAMSN1, SARS2, SART3, SC5D, SCAI, SCAP, SCARB1, SCGB3A1, SCN9A, SCNN1B, SCO2, SCRN2, SCT, SCUBE1, SCYL2, SDC1, SDCBP, SDF2, SEC14L1, SEC24C, SECTM1, SEL1L, SELENOM, SELENOW, SELL, SELPLG, SEMA4D, SEMA7A, SEPTIN1, SERINC5, SERPINA1, SERPINB10, SERPINB9, SERPING1, SERTAD1, SESN1, SET, SETD2, SFXN1, SGK1, SGK3, SGSH, SH2D3C, SH3BGRL2, SH3BP1, SH3BP2, SH3BP5, SH3GL1, SH3GLB1, SH3TC1, SHC1, SHFL, SHISA5, SHMT2, SIAE, SIGLEC1, SIGLEC10, SIGLEC6, SIGLEC7, SIGMAR1, SIL1, SIMC1, SIN3B, SIRAL2, SIRPA, SLA, SLAMF7, SLC11A1, SLC12A4, SLC16A1, SLC16A14, SLC16A3, SLC17A9, SLC19A1, SLC1A5, SLC22A17, SLC22A31, SLC25A32, SLC25A33, SLC25A37, SLC25A4, SLC25A5, SLC26A6, SLC27A1, SLC30A5, SLC30A7, SLC31A1, SLC31A2, SLC35B4, SLC35E3, SLC35F2, SLC36A4, SLC37A4, SLC39A10, SLC39A11, SLC3A2, SLC40A1, SLC41A3, SLC44A1, SLC46A3, SLC4A10, SLC50A1, SLC66A3, SLC67A1, SLC6A9, SLC71A2, SLC7A5, SLC7A7, SLC8A1, SLC9B2, SLC9D1, SLCO4C1, SLF1, SLFN5, SMAD1, SMC2, SMC4, SMDT1, SMIM1, SMIM13, SMIM14, SMIM30, SMOC1, SNRPD1, SNRPD2, SNRPD3, SNRPE, SNRPF, SNX15, SNX18, SNX9, SOCS1, SOCS2, SORBS3, SORD, SORL1, SORT1, SOWAHD, SP2, SPART, SPATA24, SPATC1L, SPATS2L, SPC25, SPEF2, SPG7, SPHK1, SPINT2, SPN, SPON2, SPRYD3, SPTBN1, SRD5A1, SRD5A3, SRGN, SRM, SRSF2, SSBP2, SSH2, ST14, ST3GAL1, ST3GAL6, ST6GAL1, ST6GALNAC4, STAT1, STAT4, STAT5A, STBD1, STIM2, STING1, STK40, STMN1, STOML1, STOML2, STT3A, STT3B, SUGP1, SUN2, SURF2, SURF4, SUSD3, SYCE1L, SYK, SYNE2, SYNE3, SYNGR2, SYT1, SYTL1, SYTL3, SZRD1, TAF1C, TAF1D, TAF3, TAF4B, TAF9, TAGAP, TAMALIN, TAP1, TAP2, TASL, TBC1D10C, TBC1D9, TCAF2, TCEA3, TCEAL3, TCEAL8, TCN2, TENT5A, TENT5C, TESC, TET2, TEX10, TFAM, TFDP1, TFDP2, TFEB, TGFB1, TGFBR1, TGFBR2, TGFBR3, TGFBR3L, TGIF1, THBD, THBS1, THEMIS2, THG1L, THOP1, TICRR, TIFA, TIGIT, TIMM10, TIMM13, TIMM8A, TIMM8B, TIMP1, TIPARP, TKFC, TKT, TLCD4, TLE3, TLR2, TLR4, TLR9, TM2D3, TM7SF3, TMBIM1, TMBIM6, TMC6, TMED3, TMEM106C, TMEM134, TMEM147, TMEM150A, TMEM154, TMEM156, TMEM167A, TMEM184B, TMEM191C, TMEM205, TMEM220, TMEM242, TMEM263, TMEM97, TMSB4X, TMUB2, TNF, TNFAIP2, TNFAIP3, TNFRSF10A, TNFRSF10B, TNFRSF10C, TNFRSF12A, TNFRSF13B, TNFRSF13C, TNFRSF14, TNFRSF17, TNFRSF18, TNFRSF1A, TNFRSF1B, TNFRSF21, TNFRSF25, TNFRSF4, TNFRSF8, TNFSF10, TNFSF12, TNFSF13, TNFSF13B, TNFSF14, TNFSF8, TNFSF9, TOP1MT, TOR1B, TOR2A, TP53I3, TPMT, TRABD2A, TRADD, TRAF2, TRAF3, TRAF3IP3, TRAP1, TRAT1, TREM1, TRERF1, TRIAP1, TRIB2, TRIM14, TRIM22, TRIM27, TRIM28, TRIM32, TRIM39, TRIM52, TRIM8, TRMT10B, TRMT10C, TRMT2B, TRPM3, TRPV2, TSC1, TSC22D3, TSEN2, TSFM, TSHR, TSHZ2, TSPAN5, TSPAN6, TSPO, TSPYL2, TST, TTC39C, TTC7A, TTF2, TUBA4A, TUBB, TUBB6, TXLNB, TXN, TXNDC5, TXNIP, TYMP, TYMS, TYROBP, TYW3, UBA5, UBAP2, UBE2E1, UBE2E3, UBE2G2, UBE2L6, UBE2S, UBE2T, UBL7, UBXN8, UCHL3, ULK3, UPK3A, UPP1, UQCC5, UQCC6, UQCRHL, URI1, USP11, USP18, USP36, USP39, USP6NL, USP9Y, UTP4, VAC14, VAMP5, VARS1, VASH1, VAT1, VCF1, VDAC1, VEGFA, VEGFB, VIM, VIPR1, VIPR2, VPS37B, VSIR, VSTM1, WARS1, WASF1, WASHC2A, WBP1L, WDR11, WDR12, WDR18, WDR3, WDR36, WDR4, WDR45, WDR64, WNT10A, WNT5A, WRAP53, WWOX, XAF1, XBP1, XPO6, XRCC2, XRCC4, YBEY, YBX3, YES1, YPEL5, YRDC, ZBED5, ZBP1, ZBTB16, ZBTB43, ZC3H12A, ZC3H8, ZCCHC2, ZDHHC12, ZDHHC14, ZDHHC21, ZEB2, ZFAND1, ZFAT, ZFP36, ZFP36L1, ZFP36L2, ZFYVE16, ZFYVE21, ZMPSTE24, ZMYND15, ZMYND8, ZNF121, ZNF138, ZNF160, ZNF274, ZNF280D, ZNF302, ZNF318, ZNF331, ZNF350, ZNF37A, ZNF414, ZNF430, ZNF445, ZNF516, ZNF562, ZNF581, ZNF585A, ZNF600, ZNF675, ZNF688, ZNF749, ZNF791, ZNG1A, ZNG1E, ZNHIT2, ZRSR2, ZSCAN9, ZSWIM6, ZYX, ZZEF1
